Paper: PMC11317013
Gene lists read by software from the paper's tables and supplementary files (Rummagene). Names were converted to human gene symbols, whatever the organism studied; row order is not kept.

Column: 12906_2024_Article_4588.nxml-Table_2-Symbol
Genes (10): AKT1, BCL2, EGFR, HSP90AA1, IL1B, PIK3CA, PIK3R1, SRC, STAT3, TNF
